Paper: PMC3193600
Gene lists read by software from the paper's tables and supplementary files (Rummagene). Names were converted to human gene symbols, whatever the organism studied; row order is not kept.

Column: v1.xml-Table_3-Unnamed_0
Genes (5): DLK1, HHLA2, MUC4, MYEF2, PMP22
